Paper: PMC11667488
Gene lists read by software from the paper's tables and supplementary files (Rummagene). Names were converted to human gene symbols, whatever the organism studied; row order is not kept.

Column: ALZ-20-8787-s002.xlsx-Table_S1-Unnamed_1; ALZ-20-8787-s002.xlsx-Table_S5-Unnamed_1
Genes (263): ABCB1, ABHD15, ABI3, ACAP3, ACKR3, ACVR1, ADAM22, ADHFE1, ADM2, ADRB2, ALG6, AMPH, ANKIB1, ANKRD39, APCDD1, ARAP2, ARL4C, ARPC5L, ARSK, ATP5IF1, B3GALT4, B3GAT1, BATF, BEST4, BOLA1, BORA, BPNT2, BRD10, BRWD1, C10orf88, C19orf12, C19orf67, C1orf21, CACNB1, CALCOCO2, CAPN3, CASD1, CBLB, CCDC136, CCDC200, CCDC89, CCL4, CCSER2, CD69, CDHR5, CEP126, CEP78, CERK, CISD3, CLASRP, CLEC17A, CLIC3, CMTR2, CNOT6L, COG6, COL5A1, COL6A2, CRYBA1, CST7, CTDSP1, CYP2R1, DAPK1, DCAF17, DCLRE1A, DENND4C, DERL1, DESI2, DMWD, DNAAF2, DNAJC1, DNMT3A, DTHD1, DUSP28, ELOVL6, ENPP5, EOMES, EPN1, EPS8L2, FAM169A, FASLG, FBXL18, FBXO11, FBXO33, FBXO8, FCRLB, FGFBP2, FNBP1L, FZR1, GALC, GFI1, GLCCI1, GNG2, GNPTAB, GOLGA8N, GPR153, GPRIN3, GTF3A, GZF1, GZMA, GZMB, GZMH, GZMM, H4C12, HCFC2, HENMT1, HOPX, ID2, IGFBP7, IL10RB, ITGAV, ITPRIPL1, JAKMIP2, JMJD4, KCTD9, KIAA0930, KLF7, KLRB1, KLRC4, KLRC4-KLRK1, KLRD1, KLRF1, KMT2B, LANCL1, LARP4B, LCN12, LPCAT1, LRRC1, LTK, LYAR, MARS2, MATK, MEX3C, MFSD12, MINDY2, MRPL36, MRPL40, MSRA, MTCL2, MTERF2, MTMR2, MYBL1, MYO1D, MYO5B, MYSM1, NAA30, NAA38, NAGLU, NCAM1, NCR1, NCR3LG1, NDUFAF8, NFE2, NHLH1, NIBAN2, NPLOC4, NPRL2, NXPE3, ODF2L, OPA3, OXLD1, P2RX4, PAK6, PARP8, PAXX, PCNX4, PDGFD, PEX39, PGC, PHLDB2, PITPNA, PLCXD2, PLEKHF1, POFUT4, POLR3GL, PPP2R2B, PRDM11, PRF1, PRMT6, PTCH1, PTGDR, PTGER2, PTPN4, PYDC5, RAB3GAP1, RASSF1, RBFOX2, RBM15, RHEBL1, RIC8B, RIOX1, RLN1, RNF181, RNF214, RORA, RPS27, RSKR, RUSC2, S100Z, S1PR5, SDHAF1, SERPINH1, SGCB, SHF, SIGLEC11, SIK3, SLC12A2, SLC4A10, SLC4A4, SLF2, SMAD5, SNX29, SPIRE2, SS18, STAT4, SURF1, SYTL2, TANC1, TBC1D19, TCTN1, TEAD3, TES, TET1, TGFBR1, TGFBRAP1, TLR3, TMED10, TMED2, TMEM181, TMEM203, TMEM223, TMEM64, TNFRSF10D, TNK2, TOX4, TPCN1, TRAPPC2L, TRPA1, TSEN15, TSEN54, TTC1, TTC7A, TUBA1A, UBA5, UBC, UCK1, UGDH, UQCC4, VPS26B, WDR88, YES1, ZBTB38, ZCCHC3, ZDHHC19, ZFP90, ZMYND11, ZNF32, ZNF484, ZNF600, ZNF688, ZNF699, ZNF778, ZNF800, ZNF829

Column: ALZ-20-8787-s002.xlsx-Table_S2-Table_S2_203_suggestive_genes_from_meta-analysis
Genes (203): ABCB1, ABHD15, ABI3, ACAP3, ACKR3, ADAM22, ADHFE1, ADM2, ADRB2, ANKIB1, ARL4C, ARPC5L, ARSK, ATP5IF1, B3GALT4, B3GAT1, BATF, BEST4, BOLA1, BPNT2, BRD10, BRWD1, C19orf12, C19orf67, C1orf21, CACNB1, CALCOCO2, CAPN3, CASD1, CCDC136, CCDC200, CCDC89, CCL4, CCSER2, CD69, CDHR5, CEP126, CEP78, CERK, CISD3, CLASRP, CLEC17A, CNOT6L, COL5A1, COL6A2, CST7, CTDSP1, CYP2R1, DAPK1, DENND4C, DESI2, DNAAF2, DNAJC1, DTHD1, DUSP28, ELOVL6, ENPP5, EOMES, EPN1, EPS8L2, FAM169A, FASLG, FBXL18, FBXO33, FCRLB, FGFBP2, FNBP1L, FZR1, GALC, GFI1, GLCCI1, GNG2, GNPTAB, GOLGA8N, GPR153, GPRIN3, GZF1, GZMA, GZMB, GZMH, GZMM, HCFC2, HENMT1, HOPX, ID2, IL10RB, ITGAV, ITPRIPL1, JAKMIP2, JMJD4, KCTD9, KIAA0930, KLRB1, KLRD1, KLRF1, KMT2B, LANCL1, LPCAT1, LTK, LYAR, MARS2, MATK, MEX3C, MFSD12, MINDY2, MSRA, MTCL2, MTERF2, MTMR2, MYBL1, MYO1D, MYO5B, NAA30, NAA38, NAGLU, NCAM1, NCR1, NCR3LG1, NDUFAF8, NFE2, NHLH1, NIBAN2, NPRL2, ODF2L, OXLD1, PARP8, PAXX, PCNX4, PDGFD, PEX39, PHLDB2, PITPNA, PLCXD2, PLEKHF1, POFUT4, PPP2R2B, PRF1, PRMT6, PTCH1, PTGDR, PTGER2, PTPN4, RAB3GAP1, RASSF1, RBFOX2, RBM15, RHEBL1, RIC8B, RIOX1, RORA, RPS27, RSKR, RUSC2, S100Z, S1PR5, SDHAF1, SERPINH1, SGCB, SHF, SIK3, SLC4A10, SLC4A4, SLF2, SMAD5, SNX29, SS18, STAT4, SURF1, TANC1, TBC1D19, TCTN1, TES, TGFBR1, TGFBRAP1, TMED10, TMED2, TMEM181, TMEM203, TMEM223, TMEM64, TNFRSF10D, TNK2, TPCN1, TRAPPC2L, TSEN15, TSEN54, TTC1, TTC7A, UBA5, UBC, UCK1, WDR88, YES1, ZBTB38, ZCCHC3, ZDHHC19, ZMYND11, ZNF484, ZNF600, ZNF699, ZNF778, ZNF800, ZNF829
